Source: Rummagene, which extracts columns of genes from supplementary tables. Genes are given as human symbols even where the study used another organism, and not in the table's order.

Genes (15): SDC1, CD4, CD24, CXCR3, CD19, CD14, CD69, IL7R, CXCR5, CD27, CD8A, CCR7, CD38, CCR6, CR2
Column: 41467_2023_40012_MOESM1_ESM.pdf-0-antibody
Caption: suggested that feature-wise parametric testing underlying feature significance testing may be underpowered (Supplementary Fig. **1**)  Supplementary Information

Paper: PMC10349085
